Source: Rummagene, which extracts columns of genes from supplementary tables. Genes are given as human symbols even where the study used another organism, and not in the table's order.

Genes (9): CCN5 EBF4 HOXB7 KCNAB3 MAMDC2 NFIX PRRT1 SLC22A8 SNED1
Column: 13148_2021_Article_1012.nxml--Gene_name
Caption: β value of each group threshold of ≥ 0.10. In this way, we detected **2**  List of the 24 DMPs with an absolute difference in methylation levels > 0.10 between 12 and 24 months of ageEBF4NFIXPRRT1KCNAB3ECEL1P2MAMDC2LOC404266; LOC404266; HOXB6SNED1HOXB7SLC22A8WISP2IL6R; IL6R

Genes (415): ABCG2 ABHD4 ACAP3 ACTN3 ADNP2 AFG2A AGAP2 AHCYL1 AKAP8L AKNA AKR1C3 ALDH1A1 ALX3 ANGEL2 ANXA3 APOBEC3B APOLD1 ARC ARHGAP20 ARHGAP22 ARHGAP31 ARHGAP45 ARHGEF28 ARID3A ARL15 ASPSCR1 ATF3 ATOH8 ATP5ME ATP6V0A2 ATP6V0E1 ATPAF2 B3GLCT B4GALNT1 BATF2 BCL10 BCL6B BMP2 BOP1 BSND C1QTNF7 CABP7 CACNA2D1 CAMTA1 CAPN13 CBX7 CCDC102B CCDC97 CCN5 CCNI2 CD274 CDH4 CEACAM7 CERS6 CFAP73 CFTR CHD5 CHRNE CHST3 CIART CLEC16A CLEC3B CLINT1 CLIP4 CLN8 CLU CMTM6 CNOT10 CNR2 CNTN2 COBL COL16A1 COL20A1 COLEC12 COQ2 CPEB1 CREB3L1 CS CSNK1G1 CX3CL1 CYP26B1 CYP26C1 CYP4F3 DAP DAPP1 DCTN2 DENND3 DES DEXI DGKZ DLGAP2 DNAI2 DNAJB14 DNAJC5G DOCK3 DOCK6 DST E2F4 EBF4 ECEL1 EFNB3 EIF1 EIF2S1 ELFN1 ELL EMC3 EPHX2 EPS15 ESRP2 ETV6 EVA1C F5 FAM117A FAM124A FAM193A FAT1 FAT3 FCER1A FER FGD5 FGF2 FLRT2 FOXI2 FRMD8 GADD45B GALK1 GALNT13 GALNT2 GATA2 GDF11 GDF3 GFPT2 GHR GIPR GJA3 GLB1L3 GLIPR1L2 GLUD1 GNB2 GP1BA GPAA1 GPR132 GPR137B GRHL2 GRID2IP GRIK3 GRK5 HBZ HECA HEG1 HEXIM1 HEYL HLA-C HOXA2 HOXB7 HOXB8 HOXD11 HOXD9 HPCAL4 HS3ST3A1 HSPA1L HSPG2 ICAM5 IFI44L IGF2BP3 IGSF9B IL12A IL17RA IL17RD INTS1 IPO8 IRX5 ITGA2B ITGAX ITGB3 ITPKA ITPKB JAKMIP1 JARID2 KCNAB3 KIAA1549L KIF21A KIF5A KLF9 KLHDC7B KLHDC8A KLHL2 KPNB1 KRT7 KRTAP21-1 LAG3 LALBA LCN6 LGI3 LIMK1 LIX1L LMBRD1 LMF1 LMX1B LONRF1 LPIN1 LPIN3 LRFN1 LRP5 LSM11 MAMDC2 MAML2 MAML3 MAPK8IP1 MARCHF11 MAS1L MCOLN2 MECOM MED1 MEDAG MEGF6 METTL21C MGAT5B MGP MND1 MPI MRTFA MTCL3 MUC2 NAA25 NANOS3 NBEA NCMAP NEGR1 NEK4 NFE2L3 NFIX NLRC5 NOD1 NOD2 NOL3 NOP10 NPPC NR2E1 NUAK2 NUP93 OAF OCA2 OR4D10 OTOP3 OTOS PARP12 PBX1 PCBD2 PCDH17 PCDH7 PCGF3 PCNX1 PCOLCE PDZK1IP1 PEA15 PEBP4 PER1 PF4 PHETA2 PHIP PIK3R2 PINK1 PITX3 PLBD1 PLCH1 PLEKHA7 PNMA8B POU2F1 POU3F1 PPFIBP2 PPP1R26 PPP2R2A PRICKLE2 PRKCQ PRKG2 PRPF8 PRPH PRRT1 PSD2 PURA RAB6B RAB8B RASA3 RASAL3 RASSF4 RBFOX3 RBPMS2 RCOR1 REM1 RFTN1 RFXAP RHBDL3 RHOU RIPOR1 RNASEH2A RNF103 ROBO4 RPS26 RPS6KA1 RRAGC RRP36 S100A6 SACK1D SARM1 SDC3 SEC31B SELENOM SFRP2 SFXN5 SH2D7 SHANK2 SHISA5 SIK3 SIRT6 SIX2 SIX5 SLC12A9 SLC16A7 SLC22A8 SLC24A1 SLC25A22 SLC25A37 SLC3A1 SLC43A2 SLC5A7 SLC60A2 SNAP47 SNED1 SNTB1 SOCS1 SOX18 SPDEF SPEG SPNS2 SPRYD3 SPTA1 SRPK1 ST3GAL6 STARD4 STIMATE STING1 STK40 STMN4 STOML1 STXBP4 SUPT6H SYNPO SYT13 TAF1B TAP1 TBC1D16 TBX15 TCF21 TCIRG1 TDRP TEF TEKTL1 TENM2 TLX3 TM4SF1 TMC2 TMEM132E TMEM140 TMEM163 TMEM33 TMEM62 TNFRSF21 TNXB TOR4A TPBG TPST1 TRAPPC3 TRERF1 TRIM15 TRIO TRPV2 TSC22D2 TTC22 TWF2 UBN2 ULK1 UNC5C USB1 UST VARS1 VAX1 VAX2 VENTX VILL VPS52 VSNL1 VWF WDTC1 WFDC5 WNT10A WNT6 XYLT1 ZBED8 ZBTB38 ZBTB7A ZC3H4 ZC3H7A ZIC2 ZMIZ1 ZNF267 ZNF362 ZNF395 ZNF592 ZNF598 ZNF609 ZNF664 ZSCAN1 ZSWIM4 ZYG11A
Column: 13148_2021_1012_MOESM8_ESM.xlsx-DMPs_12vs24_NotAdj_cell_0_01-Unnamed_24
Caption: Table 1. The results without adjusting for cell compositions are shown in Additional file **8**  Additional file 8: Table 2. Differentially methylated positions found to be significant (FDR adjusted p-value < 0.01) between 12- and 24-months groups, without adjusting the model for cell composition

Genes (220): ABHD4 ACSL1 ACTN3 ADNP2 AFG2A AIM2 AKR1C3 ALPK2 ANKRD33B ANXA3 APOLD1 ARFGEF3 ARHGAP20 ARHGAP22 ARHGAP31 ASPSCR1 ATF3 ATOH8 ATP6V0A2 ATP6V0E1 B4GALNT1 BCL10 BCL6B BMP2 BOP1 CAMTA1 CAPN13 CCDC102B CCN5 CCNI2 CD300A CDH4 CEACAM7 CERS6 CHRNE CHST3 CIART CLEC16A CLEC3B CLIP4 COQ2 CPEB1 CX3CL1 CYP26B1 DAP DAPP1 DGKZ DNAI2 DNAJB14 DOCK6 EBF2 EBF4 ECEL1 EFNB3 EIF1 EOGT EPS15 ESRP2 ETV6 EVA1C FAM124A FAT3 FCER1G FER FGD5 FGF2 FOXI2 G0S2 GALNT13 GFPT2 GJA3 GLB1L3 GNB2 GRIK3 GRK5 HECA HEYL HLA-C HLA-E HOXA2 HOXB7 HOXD11 HOXD9 HPCAL4 HPGDS IGF2BP3 IL12A IL17RD ITGA2B ITGAX ITPKA JAKMIP1 JARID2 KCNAB3 KIF3B KIF5A KLF9 KRT7 LAG3 LGI3 LIMK1 LIX1L LMF1 LRFN1 MAMDC2 MAPK8IP1 MARCHF11 MAS1L MEGF6 MEOX2 MGAT5B MUC2 MYO10 NANOS3 NCAPH NFIX NLRC5 NOD1 NOD2 NOP10 NOTCH4 NXPH4 OCA2 OTOP3 OTOS PARP12 PBX1 PCBD2 PCDH17 PCED1B PCNX1 PCOLCE PDZK1IP1 PF4 PIK3R2 PITX3 PLCH1 PLXNA2 PNMA8B POU3F1 PRKCQ PRKG2 PRRT1 PSD2 PTGER4 PURA RAB11FIP4 RAB6B RAB8B RASAL3 RCOR1 REM1 RFTN1 RHBDF1 RHBDL3 RHOU RPS26 S100A6 SCLY SDC3 SEC31B SFXN5 SH2D7 SHANK2 SHISA5 SIK3 SLC12A9 SLC16A7 SLC22A8 SLC24A1 SLC25A22 SLC60A2 SLIT1 SNAP47 SND1 SNED1 SOCS1 SPDEF SPEG SPNS2 SRPK1 ST3GAL6 STARD4 STMN4 STOML1 STXBP4 SUSD5 SYNGAP1 SYNPO TAP1 TBC1D16 TM4SF1 TMEM132E TMEM140 TMEM156 TMEM62 TNXB TPBG TPST1 TRAPPC3 TRIM15 TRPV2 TTC22 ULK1 UNC5C VAC14 VARS1 VAX1 VPS52 VWF WNT6 XYLT1 YPEL4 ZC3H12A ZC3H7A ZFP36 ZNF267 ZNF609 ZNRF2 ZSCAN1
Column: 13148_2021_1012_MOESM7_ESM.xlsx-DMPs_12vs24_Adj_for_cell_0_01-Unnamed_24
Caption: (12 vs. 24 months). After correcting our linear model for cell-type composition, we found **7**  Additional file 7: Table 1. Significantly differentially methylated positions (FDR adjusted p-value <0.01) between 12 and 24 months of age, adjusted for individual, responder, gender and cell composition

Genes (1401): AACS AASDHPPT ABCA1 ABCC2 ABCF3 ABHD16A ABHD4 ABR ACAA2 ACAD11 ACAP2 ACAP3 ACBD3 ACBD7 ACER2 ACTL6B ACTN4 ACTR6 ACVR2A ADAMTS12 ADAMTS2 ADAMTS6 ADAMTSL5 ADARB2 ADCY5 ADCY6 ADD3 ADGB ADGRA2 ADGRD1 ADI1 ADM ADPRM AEBP1 AEN AFG2A AFG3L2 AGGF1 AHCY AHR AIF1L AIFM2 AIG1 AKAP1 AKAP8L AKR1C4 ALCAM ALDH1A3 ALDH7A1 ALDH9A1 ALG14 ALG6 ALOX15 ALX3 ALX4 AMBRA1 AMN AMOTL1 ANAPC2 ANKRD11 ANKRD28 ANKRD36B ANKRD46 ANLN ANP32A AP1S3 AP4E1 AP5Z1 APOBEC3B AQP2 ARHGAP1 ARHGAP10 ARHGAP21 ARHGAP33 ARHGAP40 ARHGEF10 ARHGEF19 ARHGEF3 ARHGEF5 ARL10 ARL5B ARNT2 ARPP19 ASAP1 ASB18 ASCL2 ASGR1 ATF1 ATF6 ATG12 ATMIN ATP13A1 ATP5MC2 ATP6V0D1 ATP6V0E1 ATP8B3 ATRN B4GALNT1 BAHCC1 BASP1 BAZ1B BAZ2A BCL6 BDKRB2 BLOC1S5 BLVRA BMI1 BMP5 BMP7 BMPER BNC1 BOD1L1 BPI BPIFB1 BRD2 BRSK2 BSN BSND BSPRY BST1 BTAF1 BTBD17 BTNL2 C12orf75 C16orf90 C1QTNF2 C2orf42 C3orf38 C3orf49 C6orf163 C6orf47 CA13 CABP4 CACHD1 CACNA1B CACNG2 CACNG3 CAMKMT CAMKV CAMTA1 CAPN15 CAPN5 CAPZB CASTOR1 CASZ1 CAT CC2D1B CCDC117 CCDC14 CCDC149 CCDC154 CCDC170 CCDC63 CCDC69 CCDC83 CCDC85C CCDC88B CCM2L CCND2 CCNF CCT2 CD248 CD6 CD84 CD93 CDC73 CDH22 CDH23 CDH5 CDIP1 CDK14 CDK4 CDK5RAP3 CDK6 CDKAL1 CEACAM4 CEBPZ CECR2 CELF1 CELSR1 CENPK CEP164 CEP250 CEP97 CFAP58 CFAP92 CFB CGAS CGNL1 CHD5 CHODL CHP2 CHPT1 CHRNA9 CHRNG CHST15 CHSY1 CIB3 CILP2 CISD1 CLASP2 CLEC16A CLEC3B CLMP CLN5 CLN8 CLNS1A CLSTN2 CMTM8 CMTR1 CNIH1 CNOT1 CNOT3 COBL COBLL1 COL16A1 COL17A1 COL23A1 COL26A1 COL4A2 COL5A1 COL9A1 COLGALT1 COPZ2 CORIN CORO2B COTL1 COX6A2 CPD CPLX1 CPLX4 CPNE8 CPT2 CPXM1 CRABP1 CRIM1 CROCC CRTAC1 CRYBB1 CRYGS CRYL1 CSMD1 CSNK2A2 CSPG5 CSTA CTNNA1 CTRC CTTNBP2NL CTU1 CUL1 CUX2 CWC22 CX3CL1 CXCR4 CYB5R1 CYB5R2 CYP1A2 CYP1B1 CYP26B1 CYP2J2 D2HGDH DAAM2 DAB2IP DAGLA DCAF7 DCLK1 DDA1 DDAH1 DDIT4L DDX10 DDX19A DDX23 DDX27 DDX46 DEFB135 DEGS2 DERA DGAT2 DGKI DGKZ DHRS3 DIP2C DIRAS2 DKK1 DLG5 DLGAP2 DMXL2 DNAAF5 DNAAF9 DNAH12 DNAH17 DNAI2 DNAJC1 DNAJC22 DOCK3 DPP6 DPYS DPYSL2 DSCAM DSCAML1 DSG2 DSG3 DTD1 DTHD1 DUSP5 DUSP7 DVL3 DYNC1H1 DYNC1LI2 E4F1 EBF1 EBF4 ECRG4 EEFSEC EFHD2 EFR3A EIF1 EIF1B EIF2AK4 EIF2B2 EIF2B5 EIF4G3 EIF5A2 EIPR1 ELF5 ELFN1 ELL2 ELOVL1 ELOVL2 ELOVL5 ELP3 EMILIN2 EMSY EMX1 EN1 ENC1 ENGASE ENPP7 ENTREP2 EOMES EP400 EPG5 EPHA1 EPHB1 EPOP ERCC5 ERI1 ERI3 ERICH1 ERN1 ERO1A ESYT1 ESYT2 ETV6 EVX2 EXOC2 EXT1 F10 F12 FADS1 FADS2 FAIM2 FAM117B FAM120B FAM13A FAM168A FAM171A1 FAM184A FAM194C FAM20A FAM20C FAM234A FAM43A FAM81A FAM90A1 FAM90A7 FAM91A1 FARP1 FAT1 FAT4 FAXC FAXDC2 FBXL14 FBXL16 FBXL7 FBXO2 FBXO33 FBXO39 FCGBP FCRL3 FDXACB1 FGF3 FHL3 FIGN FILIP1 FIS1 FKBP8 FLCN FLOT1 FLVCR2 FMNL1 FMNL2 FNDC1 FNDC11 FOXD4L1 FOXI2 FOXK1 FOXK2 FOXN3 FOXN4 FOXP1 FRAT2 FRMD6 FRRS1 FSAF1 FSD1 FSTL1 FXR2 FZD1 GABARAPL2 GAK GAL3ST2 GALNT10 GALNT14 GALNT17 GALNT2 GALNT3 GALNT9 GANC GAPT GAREM1 GATA4 GCKR GDF2 GDF6 GFPT2 GFRAL GGCT GGH GINS2 GJA8 GJD2 GJD3 GLB1L GLI2 GLIS1 GLT8D2 GMEB2 GNA11 GNAI2 GNG7 GNS GPC2 GPD1 GPR12 GPR158 GPR160 GPR84 GPRC5C GPRIN3 GREB1 GREM2 GRID1 GRIK3 GRIP1 GRK1 GRTP1 GSC GSK3A GSTA3 GSTA4 GSTO1 GSX1 GTF2A2 GTF2H4 GTF3C3 GTSF1 GUCA2B GUCY1A2 GULP1 GZF1 H1-2 H4C1 H4C11 HACD1 HAND1 HAPLN1 HCN2 HCN4 HDAC4 HDGFL3 HECTD1 HECW1 HES1 HIC1 HIP1R HIVEP1 HJURP HLA-B HLA-DOA HLA-DOB HLA-DPB1 HLA-E HLCS HLX HMBS HMGN4 HNRNPH1 HORMAD1 HOXA3 HOXB3 HOXB4 HOXB7 HOXB9 HOXC13 HOXD13 HOXD3 HRC HRH2 HS3ST4 HS6ST3 HSD17B1 HSD17B2 HSD17B7 HSPA13 HTR1A HTR1E HTRA1 HTT ID2 IDH3A IER3 IFIT5 IFT140 IGF2BP3 IGF2R IGFBP2 IGFBP4 IGFBP5 IGFBP6 IGSF21 IGSF22 IKZF1 IL12A IL17C IL17D IL20RA IL6 IMMP2L INA INPP5A INSM2 INTS8 IPO5 IQCF2 IQGAP1 IQUB IRF2 IRF8 IRX3 IRX4 ISCA1 ISM1 ITGAD ITGAE ITGB6 ITPR2 JAK1 JAK2 JAKMIP3 JAM2 JPH1 JSRP1 JUN KAT6B KATNAL2 KAZALD1 KBTBD11 KBTBD8 KCNA3 KCNA4 KCNC1 KCNJ4 KCNJ5 KCNK10 KCNK13 KCNK4 KCNN4 KCNS2 KCTD3 KDM4B KDSR KHDC1L KHDC4 KIAA0513 KIF13B KIF21B KIF24 KIF26A KIF26B KIF2B KIFC1 KIRREL1 KISS1 KLF13 KLF5 KLHL24 KLHL29 KLHL32 KLHL33 KMT5A KNDC1 KPNA6 KRABD2 KRT12 KRT2 KRT28 KRT33B KRT76 KRT79 KRT85 KRTAP20-4 KSR2 LAD1 LAMC1 LAMP1 LAMP5 LANCL2 LAPTM4A LARS2 LCN6 LCP1 LCT LCTL LENG1 LEP LETM1 LGR4 LHFPL6 LIMD1 LIPE LIPG LMAN1L LMAN2 LMBRD1 LMF1 LMNB1 LONP2 LOXL2 LOXL4 LPA LRIG1 LRMDA LRP11 LRP5 LRRC1 LRRC34 LRRC49 LRRIQ3 LRRK1 LSM6 LSP1 LTA4H LVRN LY6G5C LYVE1 LZTS1 MACF1 MACROH2A2 MAL2 MAML2 MAML3 MAN1A1 MAN2B2 MANBA MAP2K4 MAP3K13 MAP3K14 MAP3K8 MAPK15 MAPK1IP1L MARCHF1 MARCHF11 MARCKS MAST3 MBD3L1 MBD5 MBL2 MBOAT2 MC3R MCF2L2 MCM6 MCMBP MDC1 MDN1 MED16 MED19 MEF2D MEGF6 MEGF8 MEIS1 METTL5 MGMT MGST2 MIB1 MICA MIER2 MIIP MIOS MISP MKKS MKX MLEC MMP13 MOB3B MOCOS MORC1 MORN1 MOSMO MPHOSPH8 MPP7 MRGPRX3 MRPL1 MRPS18B MRPS5 MRPS9 MRTFA MSGN1 MT1A MT1M MT1X MTCL2 MTG2 MTHFD1 MTHFR MTHFS MTMR7 MTTP MUC21 MUC5B MUC6 MUS81 MUSTN1 MVB12A MXRA8 MYBPHL MYCBPAP MYH8 MYL7 MYLK4 MYO10 MYO15A MYO16 MYO1D MYO1F MYO5C MYO7B MYOM2 MYT1L N4BP1 N4BP3 NAA25 NAA35 NACC2 NADSYN1 NAGK NANS NAXE NBAS NCMAP NDST2 NDUFA10 NDUFAF4 NDUFS5 NEMF NEMP2 NETO2 NEURL1 NFATC2IP NFKBIE NHLRC4 NKAIN2 NKD2 NKTR NLRP6 NMNAT3 NOS1 NOTO NPTX2 NR1D1 NR2E1 NR2F6 NRN1 NRROS NRSN1 NSD2 NSD3 NSMCE2 NT5C NT5C1A NTF3 NTN1 NTN3 NTNG2 NUCB2 NUDT8 NUP153 NUTF2 NXN NXNL2 NXPH1 OAZ2 OBSL1 OCLN OLFM2 OLIG3 OPCML OR10C1 OR10G8 OR1L3 OR2A12 OR4A15 OR4D6 OR52E2 OR5B21 OR6C68 OR8B4 OR8D4 OSBPL10 OSBPL6 OSER1 OTOF OTP OTX1 OVCH1 OVCH2 OXR1 PAFAH1B2 PAH PANK3 PARD3 PARP8 PARVB PATJ PAX5 PAX6 PAX9 PBX4 PCMT1 PCNT PCNX2 PCNX4 PCSK9 PDE4D PDRG1 PDX1 PDXK PER3 PEX14 PFAS PFKFB3 PFKP PFN4 PGP PGRMC2 PGS1 PHC3 PHETA1 PHLDA3 PIAS1 PIAS4 PIK3C2G PIK3CD PIP5K1B PIP5K1C PKD2 PKD2L1 PLCG2 PLCH2 PLCZ1 PLEK PLEKHA1 PLEKHA7 PLEKHF1 PLEKHG4B PLEKHG7 PLEKHM3 PLPP4 PLS1 PLXDC2 PLXNA4 PLXNC1 PNPLA8 POC5 POGLUT3 POLE POLR2A POLR2E POP7 POR POTEE POU5F1B PPCDC PPFIA2 PPFIA4 PPIL1 PPM1H PPP1R10 PPP1R12C PPP1R13B PPP2R2C PPP2R5B PRAM1 PRDM7 PRIMA1 PRKAG2 PRKCH PRKCZ PRKRIP1 PRPF8 PRRC2A PRSS22 PRSS36 PRUNE2 PRXL2A PSMB2 PTDSS1 PTGS2 PTH PTH1R PTPN14 PTPRG PUM2 PURA PWP1 PYGB PYY QTGAL R3HCC1L R3HDML RAB11FIP4 RAB14 RAB32 RAB33B RAB40B RAB40C RAB6B RABIF RAD21 RAD51B RAD54B RAET1G RALGPS2 RAN RASA3 RASGEF1B RASSF4 RBFOX3 RBPMS2 RCN1 REM1 RFLNA RFX1 RFX6 RGS17 RGS7 RGS9BP RHEBL1 RHOBTB3 RIC8B RIMBP2 RIMS3 RING1 RIPK4 RIPOR2 RIPPLY3 RMDN2 RMDN3 RMI1 RNASE12 RNF112 RNF139 RNF141 RNF144A RNF150 RNF168 RNF19A RNF220 RNF43 ROBO3 ROGDI RORA ROS1 RPF1 RPF2 RPH3AL RPL19 RPL30 RPLP2 RPP25 RPRD2 RPS10 RPS27L RPS6KB2 RPTN RSF1 RSL24D1 RSPH14 RYBP RYR3 S100A16 SALL3 SAMD4B SAPCD1 SASH1 SBF2 SCAF8 SCAPER SCARB2 SCFD2 SCGB2B2 SCN8A SDC3 SDHA SDHAF4 SDK1 SEC11A SEC24D SELENOI SELENOO SELENOT SEMA3C SEMA4F SENP3 SEPHS1 SERPINB5 SERPINB6 SETD1A SFMBT2 SFRP2 SFSWAP SFT2D2 SGMS1 SGPL1 SGSM3 SGTA SH2B3 SH3BGRL2 SH3GL2 SH3PXD2B SHANK1 SHANK3 SHF SIK3 SIMC1 SIN3A SIPA1L1 SKI SLAMF1 SLC11A2 SLC12A7 SLC15A4 SLC16A12 SLC16A8 SLC17A4 SLC18B1 SLC19A2 SLC19A3 SLC1A7 SLC22A16 SLC22A8 SLC24A5 SLC25A2 SLC25A35 SLC27A1 SLC28A3 SLC35F3 SLC35F5 SLC41A1 SLC45A1 SLC4A11 SLC6A13 SLC6A18 SLC6A7 SLC71A2 SLC9A3 SLC9D1 SLIT3 SLITRK5 SLX9 SMAD4 SMIM21 SNAPC5 SNF8 SNORC SNRNP48 SNRPG SNTG2 SNX10 SNX29 SNX8 SORCS2 SOS2 SOWAHA SOX11 SOX5 SP4 SPARC SPATA46 SPEF1 SPIDR SPINK2 SPMIP4 SPMIP5 SPMIP7 SPNS3 SPRED3 SPRR2A SPRY2 SPRYD4 SPTB SRFBP1 SRPK2 SRRM2 SRSF3 SSBP2 SSH2 SST SSU72 ST6GALNAC1 STAC STAC3 STARD4 STC2 STK10 STK17A STK17B STK32C STK33 STK35 STK38L STK39 STON2 STPG1 STT3A STT3B STX18 STX1B STXBP5L SUN5 SUPT16H SUPV3L1 SVIP SWAP70 SYCE1L SYNGAP1 SYNJ2 SYNPR SYT10 SYT8 SYTL1 TAAR6 TACR2 TACSTD2 TAF4 TAFA5 TAL1 TAOK3 TARS3 TBC1D20 TBC1D4 TBCCD1 TBCD TBX10 TCERG1L TCF15 TCN1 TEAD1 TECPR1 TECTA TENM2 TENM4 TENT5C TEP1 TEX2 TEX29 TFAM TFAP2C TFR2 TGFBR3 TGOLN2 THBS1 THSD7B TIFA TIGAR TIMM17A TIPE2 TLL1 TLR6 TLX1 TM4SF1 TM4SF18 TM4SF4 TM9SF2 TMEM101 TMEM123 TMEM131 TMEM132B TMEM132C TMEM132D TMEM132E TMEM161A TMEM181 TMEM182 TMEM207 TMEM222 TMEM26 TMEM266 TMEM45B TMEM74B TMEM87B TMEM89 TMEM97 TMPRSS9 TNFAIP3 TNFRSF10A TNFRSF11A TNFRSF21 TNFSF9 TNRC18 TNXB TOLLIP TOP1 TOP1MT TOP2A TRAM2 TRAPPC12 TRERF1 TRIM16 TRIM26 TRIM47 TRIM62 TRIO TRPC3 TRPM2 TRPM5 TRPV1 TRRAP TSHR TSLIG3A TSPAN12 TSPEAR TTBK1 TTC17 TTC21B TTC28 TTYH3 TUBA1B TUBA3C TUBA3E TUBGCP2 TUBGCP3 TWF1 TWIST2 TXK TXN2 TXNRD1 UBE2O UBE3C UBIAD1 UBLCP1 UBR5 UGT2B11 ULK3 UNC119B UNC5A UNC5D UNC79 UNCX UNKL URAD USHBP1 USP19 USP22 USP24 USP28 USP42 UTP6 UVSSA VAC14 VARS1 VAX2 VGF VGLL4 VIPR2 VIT VMA12 VPS37B VPS52 VPS9D1 VWA3A VWA3B WAPL WASF2 WASF3 WBP1 WDR27 WDR43 WDR54 WDR70 WDR72 WDR93 WFDC1 WNK1 WNK2 WNT4 WNT5A WRAP73 WSCD1 XKR6 XXYLT1 YJU2 YJU2B ZBED4 ZBTB18 ZBTB38 ZBTB44 ZBTB46 ZBTB7A ZC2HC1A ZC2HC1B ZCCHC14 ZCCHC4 ZCWPW2 ZDHHC11 ZDHHC12 ZFHX4 ZFP36L1 ZFP42 ZFP62 ZFP64 ZIC1 ZKSCAN1 ZMAT2 ZMYM6 ZNF132 ZNF18 ZNF202 ZNF229 ZNF248 ZNF277 ZNF281 ZNF282 ZNF284 ZNF311 ZNF324 ZNF33B ZNF341 ZNF358 ZNF366 ZNF367 ZNF423 ZNF440 ZNF467 ZNF485 ZNF487 ZNF501 ZNF514 ZNF518A ZNF519 ZNF528 ZNF530 ZNF536 ZNF554 ZNF568 ZNF57 ZNF575 ZNF584 ZNF600 ZNF609 ZNF639 ZNF70 ZNF703 ZNF708 ZNF75A ZNF813 ZNF816 ZNF83 ZNF836 ZNF879 ZNF880 ZNF91 ZNHIT3 ZNRD2 ZSCAN10 ZSCAN23 ZSCAN25 ZSCAN5A ZSCAN5B ZSWIM4 ZSWIM6
Column: 13148_2021_1012_MOESM10_ESM.xlsx-High_vs_Low_12_months_DMPs_0_01-Unnamed_24
Caption: (uncorrected P value < 0.01), we found 4067 differentially methylated CpG sites (Additional file **10**)  Additional file 10: Table 4. Differentially methylated positions (p-value < 0.01) found to be differentially methylated between high and low responders at 12 months of age, adjusted for gender and cell composition

Paper: PMC7860179
